Paper: PMC10813527
Source: Rummagene, which extracts columns of genes from supplementary tables. Genes are given as human symbols even where the study used another organism, and not in the table's order.

Column: biomolecules-14-00060.nxml-Table_1-Target_Genes
Genes (15): GJA1, SOCS1, KRIT1, RAD17, PTEN, CLDN18, ATP7A, FGF2, MTA1, TRAF1, MBNL1, IRS1, PDGFC, HOXA5, DUSP2
